Gene lists read by software from the paper's tables and supplementary files (Rummagene). Names were converted to human gene symbols, whatever the organism studied; row order is not kept.

Genes (7): COL17A1 COL7A1 FERMT1 KRT1 KRT10 KRT14 LAMB3
Column: v1.xml-Table_1-Affected_gene

Paper: PMC5506545
